Paper: PMC9506422
Source: Rummagene, which extracts columns of genes from supplementary tables. Genes are given as human symbols even where the study used another organism, and not in the table's order.

Column: CTM2-12-e1060-s001.xlsx-Subtype_specific_proteins-Unnamed_1
Caption: to all the three other subtypes in the CP and CM data, respectively (Table **S3**)  Supporting Information  Click here for additional data file
Genes (382): ASCL1 TSNAX AHNAK2 CRYM PAPSS2 AHNAK NELL1 DACH1 COX5B FABP5 RUFY2 DDX49 HNRNPH1 CERS6 HLA-B ITGB1 SYNGR1 EXOSC1 EIF3F PPP1R14B RBBP4 MYO1B POFUT2 SLC27A2 AP2M1 DAG1 RGS22 CNPY4 VAMP3 CAV2 CBX3 DPH5 VASP PIMREG MRM1 SMARCA4 COX4I1 KIT ZFYVE26 CELF1 DLL3 POU2F3 HYI LASP1 C6orf47 TIPIN RAB3C DYNC2I2 ANXA2 SINHCAF PHAX SLC66A3 BICD1 GDPD1 NFAT5 ITGA6 CEACAM5 CROT STMN3 EIF2B4 IKBIP MCC VMA12 YWHAZ SOX9 KHK PPP1R3D VRK1 FSTL1 TPPP ARL6 HNRNPL NXPH4 CCNL2 LRRFIP2 CPE SKP2 IFITM3 PRKCSH SMARCA5 INSM1 BRCA1 MAT2A CAMKV ZFYVE16 SDF4 AQR MRPS30 SMARCB1 NHLRC2 RPL7A CABP7 TRIM24 ITGA5 EHD1 SLC37A4 RAB5B GDE1 DNAJC7 TRIOBP VRK2 CBX5 POGLUT3 CDC42EP1 PLEKHG4 ERLIN1 CYBC1 TARS2 SRSF8 SCAMP2 ADPGK GSDMA MICAL3 ACADSB CBX2 NUDT4 HMGB3 ZNFX1 TSPAN4 RHOC PCID2 RSU1 HLA-A DDC SFMBT2 CLDN3 LOXL2 VIM EXPH5 ITPK1 AVIL STK26 TSPAN13 MCAT RIOK1 TERF2IP SKIC3 CALU DDX5 HNRNPM KDM3B TPM2 PNPLA6 ACSL3 ANXA4 ACP2 NDUFAF3 RCOR3 SHC1 H1-0 FIS1 RAB32 AP2S1 RBFA GALK2 TOM1L2 FAAH2 ATL3 CASP6 UBTF BCL7A CEP135 TFE3 ATG12 CAV1 SEC24C IRAG2 HOOK3 ORC6 RAB39A NT5E SEL1L CHD6 CIAPIN1 ANO8 TFIP11 AACS PDLIM7 MOB1B CAST CLDN7 PRPSAP1 ITGA3 CORO1A CNN2 STX2 HOOK1 CDIPT PEX13 RIOX2 RPAP2 RPAIN CCPG1 PIP4K2C SPTBN5 PLS3 MARVELD1 POFUT1 PYM1 CAPN2 SLC4A1AP MYO1D SLC36A4 MMACHC POFUT4 CENPC FSTL3 MTARC1 LIG1 SLC15A4 RAD51C EFEMP2 MYO1C XAB2 RALA LRRC41 SURF6 LRRC8D IQGAP1 MYADM COLGALT1 HMGA2 GPX8 RYBP ENOPH1 FBXO6 LIMS1 MATR3 PKD2 COL6A3 FLOT1 CENPV LUZP1 TMEM43 SNCB BCAM SLTM SORBS3 MRS2 RTN4 CNTNAP1 PAXBP1 FCGBP MRC2 PPP4R3B DCBLD2 MBD3 GBP1 MCRS1 ATP9B ERO1B RCC2 IRS2 PFAS CSF1 PLIN3 NONO ZYX SALL2 GPATCH4 UTP20 PCSK1 SIPA1 BTAF1 MSI2 PRR14 RTKN PPM1A OBI1 DLG3 TAF6 MAN2B1 TXNDC5 PATZ1 SLC39A6 CROCC VPS52 PITHD1 MKI67 GNB4 NCAM1 TXNL4A MOSPD2 ERLIN2 DYM H1-2 METTL26 PPP1R17 PIKFYVE NOTCH2 TNFRSF10B FAM8A1 ZCCHC9 SFPQ NKIRAS2 METTL21A CHAF1A OIP5 HDAC1 CARD19 DNAJC6 CYRIA MAP2K6 ZNF106 CAVIN1 DSC2 TGFB1 PMM2 DDX17 DNASE2 CEP76 SHANK2 MPV17 RAB3A DDX10 RAB39B PAM IL18 MAP7 FERMT3 EPHA2 RBM38 PLCG2 DPM1 CKAP4 NOPCHAP1 LGALS1 EOGT EPHB3 HINT2 TRMT10C SLX9 C9orf72 PLOD1 VPS28 POLR2G SNTB2 TDG ATP2B4 WDR11 COL15A1 SERPINH1 GPR108 API5 AP2A2 GATAD2A AGTRAP YRDC PHACTR4 VWA5A PRRC2C ZNF638 DLG1 KIF4A POLR3F HEXB CD58 MICALL1 AXL ZMYM2 AIFM1 PYCR1 MLLT11 GAB1 CADM1 NDUFA5 CENPF FNDC3B RBMS2 MANBAL PRNP PRR14L PABIR2 ACTL6A NTMT1 SLC38A5 SS18L1 SAFB2 ITGAV MAP2K7 MARCKSL1 JUP

Column: CTM2-12-e1060-s001.xlsx-ORA_results_SCLCN-Unnamed_9
Caption: to all the three other subtypes in the CP and CM data, respectively (Table **S3**)  Supporting Information  Click here for additional data file
Genes (41): PPP1R17 PHACTR4 ACP2 PFAS DACH1 FIS1 UTP20 CHAF1A RAB5B CAMKV EXPH5 ORC6 RIOX2 MMACHC YWHAZ EIF2B4 STK26 EOGT WDR11 OIP5 SNCB ITGA6 BICD1 RIOK1 PMM2 CYBC1 NOPCHAP1 SKP2 DPH5 HYI SYNGR1 SLC38A5 RAD51C HLA-B CAPN2 MYO1C VRK2 FABP5 NUDT4 PIKFYVE FAM8A1

Column: CTM2-12-e1060-s004.xlsx-Significant_proteins-Unnamed_1
Caption: supporting the phenotypic cell line differences on protein level (Figure 2B,C, right and Table **S2**)  Supporting Information  Click here for additional data file
Genes (837): ZNHIT3 HGSNAT ERBIN CKAP4 RPS23 APOH ARSA IAH1 HERC1 RNASEH2C ATL3 XPO7 ANXA5 SF3A3 POLR3F CFDP1 ALDH2 PDCL3 HSPA4L SULT2B1 DTD1 PSEN1 HIRIP3 CALU RGMB OAS1 P4HB STARD9 ITSN2 ZC3HAV1 GRIPAP1 CALR POLD1 BUD31 SMCO3 CCN1 RPL27 NAA50 DNAJC25 ANP32E RPL34 CABP7 ATG5 RPL35 LSM8 NLE1 APRT CHP1 TNIP2 PABIR2 ARPC3 COL10A1 C16orf89 PRKCSH NOTCH2 AP2M1 DYNLL2 PPP2R5E BLVRB ACP5 DVL2 TMEM97 PYGB BLMH FST AHSA1 ACIN1 PLBD2 TRIM56 RTN4 PAPSS2 GNAO1 PRPF38A ZYX EPHX2 RPL30 AARSD1 WDR77 DECR2 RPL19 KIAA1549 DRC4 TRIM24 NEU1 TASOR2 SF3B5 GOT2 STIM1 CFAP221 FGG TMED9 ECM1 CDK9 IL6ST PDGFRB FAIM NELFA AIMP2 TAF6 STMN1 EIPR1 GALK2 IRS2 TPM1 RBMX2 USP47 PPP2CA MPST CYBC1 SSR4 RHOC NIPBL RPL35A PIK3R4 C1QTNF3 PTGES3 DDX17 SF3A2 PLIN3 SNX1 CLTB ANAPC10 DNAL1 UBE2C ARL6 FARSA SPATA20 MYB HMCES PATZ1 RPL13A CCNL2 BRCA1 EHMT1 CD58 NAXD REPS1 EXT2 ABHD10 CCNYL1 APEX1 CSNK1E DCAF16 SDC1 RPS9 CTSA ELOVL5 WNK2 VPS26B RBM26 UTRN SNRPD3 REC8 CIAPIN1 CRELD2 CNTRL TUBB MTHFD1 RYBP BUD23 NXT1 ZFAND2B EIF5B SUMF1 PPP1R12A SLC9A1 TXNDC5 COL5A2 VRK1 DCAKD LANCL1 SLC25A10 TRAPPC1 MANF TRAPPC2L POTEI MCU IGFBP6 ANXA2 PPIC PPP2CB DCTPP1 RBMS2 RPL32 RANBP1 PPA1 SNRNP27 SMARCD1 C9orf78 HOMER2 GPAT3 UCHL3 TGFBR1 CNOT7 CTSB UNC119B DDX50 SRSF8 BRSK2 SUOX APOB AKAP13 SNCA MTA2 CBX1 TUBB2B QSOX1 NME1 HSP90B1 GART CAST PLEC RFC3 MYDGF SPTBN5 UBA2 HNRNPL SLBP MAN1B1 BBS9 PLXDC2 TAPBP LMAN2 CLU PPP4C SPATA33 MIS12 RAN USP22 OR1M1 PEX13 ATP2B4 RPL24 SERPINE1 ACAA1 CCNA2 SDSL FAM186B POFUT2 RAE1 RAB6A SERPINH1 CLEC3B TMED7 VTN RAB32 F2 UBA6 MYH14 TMEM63A AP2S1 HMGN3 LEPROT SERPINF2 TRAM1 CXCL8 MAPKAPK2 ARL15 CRIM1 PRR14L RPSA MOSPD2 VPS53 TYMP RPL14 FGD4 SLC15A4 P3H2 KDM1A AGA TUBB3 SHC1 CLPTM1 PFDN2 FCHSD1 RPL18 HIKESHI FLNB GTPBP1 ACTL6A RPL8 RALA NOC3L MESD ZNFX1 SYPL1 SPTY2D1 TNRC6C GSN GNG12 CROT FAM174A CA13 CNOT9 CD99 TXNIP GBA1 SIN3A CDKAL1 CENPF PABPC4 PWWP2A ERBB2 RPS10 B4GALT7 MAP2K7 PPP1CA ELOF1 EIF3F PRPF31 STBD1 FOXK2 GPAA1 MRPL46 EEF1A2 CEP250 PRPS1 CAPZB PRSS2 EIF1AX F8 CFAP20 TMEM115 FAM117B BUB3 ARSK SAMHD1 PSMG2 CMIP RPP40 ACYP1 LIG1 PDLIM7 CCPG1 DDR1 PLP2 MRC2 GCLM PSMG3 CD82 FBXO45 ACVR1 POLR3D FNDC3B DDX10 ADGRL2 PDXP GPR108 UTP14A SS18L1 MERTK SEC11A ACAT1 NCOA6 ADAM9 TPP1 TMOD3 CLTC TARBP2 SSBP3 HBB LGALS1 RPL21 RAB5C METTL5 NLGN2 NUDT3 HSPA8 KBTBD6 PPAT AHNAK LETMD1 MAP2K1 NSD3 FECH GBP2 NDUFAB1 RPS16 ZMAT2 CHTF8 ACTL6B SYVN1 NPC2 TFDP1 ANKRD27 DNAJC5 MSI1 SQOR CDK8 FSTL1 RPE TEX264 CHMP3 DHRSX THOC3 NFX1 NPTN NECTIN1 VIL1 NPEPL1 CD320 TIPIN TRMT6 PLS3 RPL27A DAG1 CEP85 AFM HDAC1 RAC1 ARHGAP45 ARID5B LOX SRPRB SATB2 PTMA ESRP2 RPS13 HRNR ITGB1 IKBIP CNN2 RCC2 CALCA CWF19L2 SLC29A1 RPN2 TMEM147 PREP SCAMP2 SRSF12 DNMT3A UBE2I KLHL28 HPRT1 LRRFIP1 SULF2 RBM33 STX12 IVD ELOVL1 MAGT1 PPM1A CELF1 GAB1 MGAT4A TRIM9 CLVS1 FLT1 PLOD1 KDELR1 PPP1CC CTTNBP2NL PTK2 HGFAC LSM6 NAP1L4 CANX CARD19 GABARAPL2 DNAJC30 PPP5C BMX SRSF3 ENO2 SUPT16H CRCP PAXBP1 RAB33A BOC RABGAP1L MAP2K2 KRIT1 CHAF1B KHSRP TDP2 ACTR3B RBM28 CCT2 HP1BP3 SPRR2D RPL23A DPYSL4 BTD PFDN6 PEX1 XPO5 ENY2 FAF2 LIPA SLC39A1 FHL2 EIF4H FKBP10 EEF1AKMT4 RBM4 EYA3 NFKB2 RPS26 RPS25 PRMT3 CXCR4 HAUS5 SMUG1 EIF2B1 NUFIP1 YWHAQ YIPF5 APOBEC3B ERLEC1 KIAA1191 NSUN6 POGLUT2 MSI2 RPL9 FBRSL1 RAB11B BCL10 TBPL1 PPM1G KBTBD11 CD7 G6PD NCK2 SEL1L GATAD2A FNBP4 YRDC NAPB RAB11FIP1 LRRC41 RPS19 PSMD8 TMOD2 AARS1 RAB38 LUC7L2 MICU2 PNPO TGOLN2 USP14 SERPINA1 SRP9 RNF14 FAS INTS7 HSD17B4 RAB34 FAU UBTF TAP1 RPL5 VPS51 RPS5 SDC4 RANGRF ARG2 RBMX MED20 PLPP1 NKAPD1 ESD RERE DIAPH3 GOLPH3L EXOSC5 SUGP2 CLCC1 CFAP100 PNPLA6 FSD1 SDCBP GCNT2 KIAA0825 S100A10 ZMYM2 GPAT2 SELENOH PM20D2 TMED1 PSME3IP1 CBLN1 CCL2 LARP7 DCAF11 PDIA4 PHIP GKAP1 SRP14 PMPCB UBE2Z CTSD FAM3C GALNT2 PCBP3 ARSB VIM ATP2B1 STMN3 ACSL3 MYH7B MAMDC2 TJP1 SF3B2 SOAT1 GPC2 CMTR1 MICAL2 ANLN VAMP3 KHK SIRT1 ACADVL CPSF6 RIOX2 LAD1 RPL17 DTWD2 THBS1 B4GALT1 PRPF39 RPS11 NUDT21 AP1M1 USP10 GORASP1 MICALL1 MYOF RPAIN SERPINC1 METTL18 RPL28 CFAP298 NUDT15 ABCB8 MTA1 SUN1 PRPF38B PYGL VIRMA KHDRBS1 GSDMA MCM3 PDIA3 SMARCC2 MCRS1 CSNK2A1 ACP1 FSD1L RPL23 NEDD8 SFN TMEM167A MCM2 NNMT CKB HNRNPM ACAT2 ATP5F1D COL12A1 MFF CLOCK GNAQ SACS H2AX SORD HSPD1 PDIA6 TBCB MCTS1 DHPS CHLSN NCAM1 RPS8 HEXB PAFAH1B2 COL6A3 GAPDH METTL21A PPP1R18 PSMC4 GNE TIMP1 MYH11 RPS18 P3H1 PGM5 LSM7 PRG4 PLG TUBB4B OLFM2 ZNF444 LRRC17 PFDN4 GLOD4 B2M DDX39A ARL8B ARFGEF1 BCAP29 OPTN GLB1 RCOR2 TARS3 SYNCRIP PFDN1 EPPK1 EGFR MOGS TUBA1A SURF4 AGTPBP1 ITPA UBL4A CTCF HLA-B MB NRBF2 ADISSP LUZP1 CSDE1 NCSTN RPS20 RMDN1 SEMA4D UNK HERC2 CAPZA1 HLA-A SLC7A11 AP3M1 DDOST RPS24 SDF2L1 FHIP2A GBP1 BPGM PPIB L3MBTL3 KIF4A IL13RA2 FUCA1 DYRK1A ITGA1 WRAP73 PPP1R17 PPFIBP1 TAP2 RPL22 CNBP C9orf72 GNPNAT1 CEPT1 TUBA1C PEBP1 PARP9 MFSD1 ATP6V1A SNX4 HADHA DHFR MBOAT7 LMNA GNS CBX3 CTSS KYAT1 MPRIP TMEM165 RNF113A TXNRD1 RBFA SDF4 VPS52 GRN SSR1 ICAM1 RPL26 NONO SNRPE CD33 RACK1 LOXL2 RSRC2 EXT1 WIZ SUCLG2 SINHCAF EPHA3 DUS1L ALKBH6 HSDL2 ANPEP GUSB TPM3 CDC23 NCOA5 PCID2 RPL15 MPV17 ESYT1 CCT3 TJP2 HTATIP2 TOPAZ1 COLGALT1 SNRPD1 MSH4 DPP4 REXO2 DAD1 CA11 PSAP OR5AC2 SLC17A5 RIC8A THOC6 MAX CLNS1A SORBS3 IL6 ERC1 P3H4 HGD ADAM15 KIF5C YBX1 PA2G4 SQSTM1 SENP8 CCT7 GTF2E2 TFAP4 MDP1 LOC102724023 UBE2D2
